Paper: PMC12183083
Gene lists read by software from the paper's tables and supplementary files (Rummagene). Names were converted to human gene symbols, whatever the organism studied; row order is not kept.

Column: 41388_2025_3380_MOESM2_ESM.xlsx-Parental-Gene_ensGene
Genes (12): MAP1A GABRG3 HRK VPS13C MUC6 PABPC1 KMT2C AGAP3 PIK3C2B MKNK2 RUNX1 MUC4

Column: 41388_2025_3380_MOESM2_ESM.xlsx-Transformed-Gene_ensGene
Genes (19): EIF4EBP1 PTCH2 DNAH9 BSN NDUFB4 PCOLCE2 TRIM32 CHD7 ZNF711 MUC6 DNMT3A SPTLC1 GML TIMCC NHSL3 KRTAP5-7 TTN MUC4 WFIKKN1
